Paper: PMC5618618
Gene lists read by software from the paper's tables and supplementary files (Rummagene). Names were converted to human gene symbols, whatever the organism studied; row order is not kept.

Column: ijms-18-01969.nxml--Gene_Symbol
Caption: genes regulated by dual strands of miR-149, i.e., miR-149-5p and miR-149-3p, are summarized in **Table 2**  Putative target genes regulated by miR-149-5p and miR-149-3p in RCC cellsmiR-149-5pFOXM1SIPA1CXCL5LMNB2GBP2FBXL16BTNL9APOBEC3CMARVELD1IKZF1TTYH3SLC29A4DDB2PHKA2
Genes (14): APOBEC3C, BTNL9, CXCL5, DDB2, FBXL16, FOXM1, GBP2, IKZF1, LMNB2, MARVELD1, PHKA2, SIPA1, SLC29A4, TTYH3
